Paper: PMC3530658
Source: Rummagene, which extracts columns of genes from supplementary tables. Genes are given as human symbols even where the study used another organism, and not in the table's order.

Column: v1.xml-Table_1-Eukaryotes
Genes (10): NTHL1, OGG1, MPG, TDG, MUTYH, MBD4, NEIL1, NEIL2, NEIL3, UNG
